Gene lists read by software from the paper's tables and supplementary files (Rummagene). Names were converted to human gene symbols, whatever the organism studied; row order is not kept.

Genes (5): TP53, RAD51D, PALB2, RAD50, ATM
Column: 43856_2025_788_MOESM2_ESM.pdf-2-Gene_mutato; 43856_2025_788_MOESM5_ESM.xlsx-pointsAFC-Gene_mutato; 43856_2025_788_MOESM5_ESM.xlsx-pointsAMH-Gene_mutato

Paper: PMC11890596
